Paper: PMC12642759
Source: Rummagene, which extracts columns of genes from supplementary tables. Genes are given as human symbols even where the study used another organism, and not in the table's order.

Column: media-1.xlsx-Table_S4-Unnamed_1
Genes (29): ALDOA, APOA4, APOC1, APOC2, APOE, CALM2, CD44, DDAH1, DKK3, GMFB, HBB, KNG1, LDHB, LDHC, NCAM1, NPTX2, NPTXR, OMG, PARK7, PEBP1, PKM, PON1, PPIA, SCG2, SCN2A, SMOC1, SPAG1, THRB, VGF
